Paper: PMC12647145
Gene lists read by software from the paper's tables and supplementary files (Rummagene). Names were converted to human gene symbols, whatever the organism studied; row order is not kept.

Column: 42003_2025_9061_MOESM1_ESM.pdf-2-Unnamed_0
Genes (5): C1S, RIMKLA, NEBL, SLC22A15, FFAR4

Column: 42003_2025_9061_MOESM1_ESM.pdf-2-Gene_Symbol
Genes (5): TTC3, HDAC7, BTBD3, CHL1, LCORL

Column: 42003_2025_9061_MOESM1_ESM.pdf-2-Unnamed_2
Genes (5): SERPINF1, CPEB3, PTPN3, SMCO4, MATCAP2
